Paper: PMC10943271
Gene lists read by software from the paper's tables and supplementary files (Rummagene). Names were converted to human gene symbols, whatever the organism studied; row order is not kept.

Column: jhc-11-543.nxml-Table_1-Name
Genes (7): ARG1 GAPDH CD163 CD68 IL1B CCL5 MRC1
